Paper: PMC9204148
Gene lists read by software from the paper's tables and supplementary files (Rummagene). Names were converted to human gene symbols, whatever the organism studied; row order is not kept.

Column: Table_2.docx-0-CD74
Caption: 67 immune-related DEGs were identified by overlapping DEGs with immune-related genes (Figure 4A and **Supplementary Table 2**)  Click here for additional data file
Genes (9): BLNK CRLF1 HLA-DQA1 IL32 ISG15 ITGB2 NOS1 PLAU TMSB10

Column: Table_2.docx-0-CTSS
Caption: 67 immune-related DEGs were identified by overlapping DEGs with immune-related genes (Figure 4A and **Supplementary Table 2**)  Click here for additional data file
Genes (9): CSF1R FCGR2B HLA-DRA IL33 LYZ PENK PLTP SERPINA3 TYROBP

Column: Table_2.docx-0-FCER1G
Caption: 67 immune-related DEGs were identified by overlapping DEGs with immune-related genes (Figure 4A and **Supplementary Table 2**)  Click here for additional data file
Genes (9): C3 CCL18 CSF2RB FABP7 HSPA2 MDK PLA2G2A PTPRC S100A10

Column: Table_2.docx-0-HLA-DMA
Caption: 67 immune-related DEGs were identified by overlapping DEGs with immune-related genes (Figure 4A and **Supplementary Table 2**)  Click here for additional data file
Genes (9): ACKR1 CCR3 DMBT1 FABP3 IL10RA LGMN OGN PRKCQ S100A2

Column: Table_2.docx-0-HLA-DMB
Caption: 67 immune-related DEGs were identified by overlapping DEGs with immune-related genes (Figure 4A and **Supplementary Table 2**)  Click here for additional data file
Genes (8): CCL2 GREM1 IL12RB2 IRF7 NEDD4 PDGFRL PSMB8 S100A11

Column: Table_2.docx-0-HLA-DPA1
Caption: 67 immune-related DEGs were identified by overlapping DEGs with immune-related genes (Figure 4A and **Supplementary Table 2**)  Click here for additional data file
Genes (8): ADIPOQ CCR5 CD14 IGF1 LGR5 PROCR S100A1 SPP1

Column: Table_2.docx-0-HLA-DPB1
Caption: 67 immune-related DEGs were identified by overlapping DEGs with immune-related genes (Figure 4A and **Supplementary Table 2**)  Click here for additional data file
Genes (8): C3AR1 COLEC12 CXCL14 CXCR4 IL17B RXRG VCAM1 VEGFA
